Paper: PMC9474293
Source: Rummagene, which extracts columns of genes from supplementary tables. Genes are given as human symbols even where the study used another organism, and not in the table's order.

Column: mmc4.xlsx-AllTF_cosmic_missense-Gene_name
Caption: factors presented 23,313 total missense variants in their DBDs (Figures 6C and 6D and **Tables S3**)  Table S3. Summary of all TFs_Cosmic_missense mutations, related to Figure 6
Genes (1070): AHR, AIRE, ALX1, ALX3, ALX4, ANHX, AR, ARGFX, ARID3A, ARID5A, ARID5B, ARNT, ARNT2, ARX, ASCL1, ASCL2, ATF1, ATF2, ATF3, ATF4, ATF5, ATF6, ATF6B, ATF7, ATOH1, ATOH7, BACH1, BACH2, BARHL1, BARHL2, BARX1, BARX2, BATF, BATF3, BBX, BCL11A, BCL11B, BCL6, BCL6B, BHLHA15, BHLHE22, BHLHE23, BHLHE40, BHLHE41, BMAL1, BPTF, BSX, CDC5L, CDX1, CDX2, CDX4, CEBPA, CEBPB, CEBPD, CEBPE, CEBPG, CEBPZ, CENPB, CIC, CLOCK, CPEB1, CREB1, CREB3, CREB3L1, CREB3L2, CREB3L4, CREB5, CREM, CRX, CTCF, CTCFL, CUX1, CUX2, CXXC1, CXXC5, DBP, DDIT3, DLX1, DLX2, DLX3, DLX4, DLX5, DLX6, DMBX1, DMRT1, DMRT2, DMRT3, DMRTA1, DMRTA2, DMRTC2, DNMT1, DPF1, DPRX, DRGX, DUXA, E2F1, E2F2, E2F3, E2F4, E2F5, E2F6, E2F7, E2F8, E4F1, EBF1, EBF2, EBF3, EGR1, EGR2, EGR3, EGR4, EHF, ELF1, ELF2, ELF3, ELF4, ELF5, ELK1, ELK3, ELK4, EMX1, EMX2, EN1, EN2, EOMES, EPAS1, ERF, ERG, ESR1, ESR2, ESRRA, ESRRB, ESRRG, ESX1, ETS1, ETS2, ETV1, ETV2, ETV3, ETV3L, ETV4, ETV5, ETV6, ETV7, EVX1, EVX2, FERD3L, FEV, FEZF1, FIGLA, FLI1, FOS, FOSB, FOSL1, FOSL2, FOXA1, FOXA2, FOXA3, FOXB1, FOXC1, FOXC2, FOXD1, FOXD2, FOXD3, FOXD4L4, FOXE1, FOXF1, FOXF2, FOXG1, FOXH1, FOXI1, FOXJ1, FOXJ2, FOXJ3, FOXK1, FOXL1, FOXL2, FOXM1, FOXN1, FOXN2, FOXN3, FOXN4, FOXO1, FOXO3, FOXO4, FOXO6, FOXP1, FOXP2, FOXP3, FOXQ1, FOXR1, FOXR2, GABPA, GATA1, GATA2, GATA3, GATA4, GATA5, GATA6, GBX1, GBX2, GCM1, GCM2, GFI1, GFI1B, GLI1, GLI2, GLI3, GLI4, GLIS1, GLIS2, GLIS3, GMEB1, GMEB2, GRHL1, GRHL2, GSC, GSC2, GSX1, GSX2, GTF2B, GTF2I, GTF2IRD1, GTF3A, GZF1, HAND1, HAND2, HBP1, HDX, HES1, HES2, HES5, HES6, HES7, HESX1, HEY1, HEY2, HIC1, HIC2, HIF1A, HINFP, HIVEP1, HIVEP2, HLF, HLX, HMBOX1, HMGA1, HMGA2, HMX1, HMX2, HMX3, HNF1A, HNF1B, HNF4A, HNF4G, HOXA1, HOXA10, HOXA11, HOXA13, HOXA2, HOXA3, HOXA4, HOXA5, HOXA6, HOXA7, HOXA9, HOXB1, HOXB13, HOXB2, HOXB3, HOXB4, HOXB5, HOXB6, HOXB7, HOXB8, HOXB9, HOXC10, HOXC12, HOXC13, HOXC4, HOXC5, HOXC6, HOXC8, HOXC9, HOXD1, HOXD10, HOXD12, HOXD13, HOXD3, HOXD4, HOXD8, HOXD9, HSF1, HSF2, HSF4, HSF5, HSFY1, HSFY2, IKZF1, IKZF2, IKZF3, INSM1, IRF1, IRF2, IRF3, IRF4, IRF5, IRF6, IRF7, IRF8, IRF9, IRX1, IRX2, IRX3, IRX4, IRX5, ISL1, ISL2, ISX, JDP2, JUN, JUNB, JUND, KDM2B, KLF1, KLF10, KLF11, KLF12, KLF13, KLF14, KLF15, KLF16, KLF17, KLF2, KLF3, KLF4, KLF5, KLF6, KLF7, KLF8, KLF9, KMT2A, LBX1, LBX2, LCOR, LCORL, LEF1, LHX1, LHX2, LHX3, LHX4, LHX5, LHX6, LHX8, LHX9, LIN28B, LMX1A, LMX1B, LTF, MAF, MAFA, MAFB, MAFF, MAFG, MAFK, MAX, MAZ, MBD2, MECOM, MECP2, MEF2A, MEF2C, MEF2D, MEIS1, MEIS2, MEIS3, MEOX1, MEOX2, MESP1, MESP2, MGA, MITF, MIXL1, MLX, MLXIPL, MNT, MNX1, MSANTD3, MSC, MSGN1, MSX1, MSX2, MTF1, MTF2, MXI1, MYB, MYBL1, MYBL2, MYC, MYCN, MYF5, MYF6, MYNN, MYOD1, MYOG, MZF1, NANOG, NEUROD1, NEUROD2, NEUROG1, NEUROG2, NFAT5, NFATC1, NFATC2, NFATC3, NFATC4, NFE2, NFE2L1, NFE2L2, NFE2L3, NFIA, NFIB, NFIC, NFIL3, NFIX, NFKB1, NFKB2, NFYA, NFYB, NFYC, NHLH1, NHLH2, NKX1-1, NKX1-2, NKX2-1, NKX2-2, NKX2-3, NKX2-4, NKX2-5, NKX2-8, NKX3-1, NKX3-2, NKX6-1, NKX6-2, NKX6-3, NOBOX, NOTO, NPAS2, NR0B1, NR1D1, NR1D2, NR1H2, NR1H4, NR1I2, NR1I3, NR2C1, NR2C2, NR2E1, NR2E3, NR2F1, NR2F2, NR2F6, NR3C1, NR3C2, NR4A1, NR4A2, NR5A1, NR5A2, NR6A1, NRF1, NRL, OLIG1, OLIG2, OLIG3, ONECUT1, ONECUT2, ONECUT3, OSR1, OSR2, OTP, OTX1, OTX2, OVOL1, OVOL2, PATZ1, PAX1, PAX2, PAX3, PAX4, PAX5, PAX6, PAX7, PAX8, PAX9, PBX1, PBX2, PBX3, PBX4, PDX1, PGR, PHF1, PHOX2A, PHOX2B, PITX1, PITX2, PITX3, PKNOX1, PKNOX2, PLAG1, PLAGL1, PLAGL2, POU1F1, POU2AF1, POU2F1, POU2F2, POU2F3, POU3F1, POU3F2, POU3F3, POU3F4, POU4F1, POU4F2, POU4F3, POU5F1, POU5F1B, POU6F1, POU6F2, PPARA, PPARD, PPARG, PRDM1, PRDM12, PRDM14, PRDM15, PRDM4, PRDM6, PRDM9, PROP1, PROX1, PRRX1, PRRX2, PTF1A, PURA, RARA, RARB, RARG, RAX, RAX2, RBAK, RBPJ, REL, RELA, RELB, REST, RFX1, RFX2, RFX3, RFX4, RFX5, RFX7, RHOXF1, RHOXF2, RORA, RORB, RORC, RREB1, RUNX1, RUNX2, RUNX3, RXRA, RXRB, RXRG, SALL2, SATB1, SCRT1, SCRT2, SETDB1, SHOX, SHOX2, SIX1, SIX2, SIX3, SIX4, SIX5, SIX6, SKOR1, SKOR2, SMAD1, SMAD3, SMAD4, SMAD5, SMAD9, SNAI1, SNAI2, SNAI3, SOHLH2, SOX1, SOX10, SOX11, SOX12, SOX13, SOX14, SOX15, SOX17, SOX18, SOX2, SOX21, SOX3, SOX30, SOX4, SOX5, SOX6, SOX7, SOX8, SOX9, SP1, SP2, SP3, SP4, SP5, SP7, SP8, SP9, SPDEF, SPI1, SPIB, SPIC, SPZ1, SREBF1, SREBF2, SRF, SRY, STAT1, STAT2, STAT3, STAT4, STAT5A, STAT5B, STAT6, TAL1, TBP, TBR1, TBX1, TBX15, TBX18, TBX19, TBX2, TBX20, TBX21, TBX22, TBX3, TBX4, TBX5, TBX6, TBXT, TCF12, TCF21, TCF3, TCF4, TCF7, TCF7L1, TCF7L2, TCFL5, TEAD1, TEAD2, TEAD3, TEAD4, TEF, TET1, TFAP2A, TFAP2B, TFAP2C, TFAP2D, TFAP2E, TFAP4, TFCP2, TFCP2L1, TFDP1, TFE3, TFEB, TFEC, TGIF1, TGIF2, TGIF2LX, TGIF2LY, THAP1, THRA, THRB, TIGD1, TLX2, TLX3, TOPORS, TP53, TP63, TP73, TRPS1, TWIST1, TWIST2, UBP1, UNCX, USF1, USF2, VAX1, VAX2, VDR, VENTX, VEZF1, VSX1, VSX2, WT1, XBP1, XPA, YBX1, YY1, YY2, ZBED1, ZBTB1, ZBTB11, ZBTB12, ZBTB16, ZBTB2, ZBTB20, ZBTB22, ZBTB26, ZBTB3, ZBTB32, ZBTB33, ZBTB37, ZBTB4, ZBTB42, ZBTB43, ZBTB44, ZBTB45, ZBTB48, ZBTB49, ZBTB6, ZBTB7A, ZBTB7B, ZBTB7C, ZEB1, ZFHX2, ZFHX3, ZFP1, ZFP14, ZFP28, ZFP3, ZFP41, ZFP42, ZFP57, ZFP64, ZFP82, ZFP90, ZFP92, ZFX, ZHX1, ZIC1, ZIC2, ZIC3, ZIC4, ZIC5, ZIK1, ZIM2, ZIM3, ZKSCAN1, ZKSCAN2, ZKSCAN3, ZKSCAN5, ZNF10, ZNF100, ZNF101, ZNF114, ZNF12, ZNF121, ZNF124, ZNF132, ZNF133, ZNF134, ZNF135, ZNF136, ZNF140, ZNF141, ZNF143, ZNF146, ZNF148, ZNF154, ZNF157, ZNF16, ZNF169, ZNF17, ZNF174, ZNF175, ZNF177, ZNF18, ZNF180, ZNF181, ZNF182, ZNF184, ZNF189, ZNF19, ZNF197, ZNF2, ZNF200, ZNF202, ZNF205, ZNF211, ZNF212, ZNF213, ZNF214, ZNF217, ZNF219, ZNF22, ZNF222, ZNF223, ZNF224, ZNF225, ZNF23, ZNF232, ZNF235, ZNF236, ZNF248, ZNF25, ZNF250, ZNF257, ZNF26, ZNF260, ZNF263, ZNF264, ZNF266, ZNF267, ZNF273, ZNF274, ZNF276, ZNF28, ZNF280A, ZNF281, ZNF282, ZNF283, ZNF284, ZNF285, ZNF287, ZNF296, ZNF3, ZNF30, ZNF300, ZNF302, ZNF304, ZNF311, ZNF317, ZNF32, ZNF320, ZNF324, ZNF324B, ZNF329, ZNF331, ZNF333, ZNF334, ZNF337, ZNF33A, ZNF33B, ZNF34, ZNF341, ZNF343, ZNF345, ZNF35, ZNF350, ZNF354A, ZNF354B, ZNF354C, ZNF37A, ZNF382, ZNF383, ZNF384, ZNF385D, ZNF394, ZNF396, ZNF398, ZNF41, ZNF410, ZNF415, ZNF416, ZNF417, ZNF418, ZNF419, ZNF423, ZNF425, ZNF429, ZNF430, ZNF431, ZNF432, ZNF433, ZNF436, ZNF439, ZNF44, ZNF440, ZNF441, ZNF442, ZNF443, ZNF444, ZNF445, ZNF449, ZNF45, ZNF454, ZNF460, ZNF467, ZNF468, ZNF479, ZNF480, ZNF483, ZNF484, ZNF485, ZNF486, ZNF490, ZNF492, ZNF496, ZNF501, ZNF502, ZNF506, ZNF513, ZNF519, ZNF521, ZNF524, ZNF525, ZNF527, ZNF528, ZNF529, ZNF530, ZNF534, ZNF540, ZNF541, ZNF543, ZNF547, ZNF548, ZNF549, ZNF550, ZNF552, ZNF554, ZNF555, ZNF557, ZNF558, ZNF561, ZNF562, ZNF563, ZNF564, ZNF565, ZNF566, ZNF567, ZNF570, ZNF571, ZNF573, ZNF574, ZNF580, ZNF581, ZNF582, ZNF584, ZNF585A, ZNF586, ZNF587, ZNF589, ZNF594, ZNF595, ZNF596, ZNF597, ZNF605, ZNF610, ZNF611, ZNF613, ZNF614, ZNF615, ZNF616, ZNF619, ZNF620, ZNF621, ZNF626, ZNF627, ZNF628, ZNF641, ZNF649, ZNF653, ZNF655, ZNF658, ZNF660, ZNF662, ZNF667, ZNF669, ZNF671, ZNF674, ZNF675, ZNF677, ZNF680, ZNF681, ZNF682, ZNF684, ZNF69, ZNF692, ZNF695, ZNF7, ZNF701, ZNF704, ZNF705G, ZNF707, ZNF708, ZNF71, ZNF711, ZNF713, ZNF714, ZNF716, ZNF727, ZNF730, ZNF736, ZNF737, ZNF74, ZNF740, ZNF749, ZNF75A, ZNF75D, ZNF76, ZNF761, ZNF764, ZNF765, ZNF766, ZNF768, ZNF77, ZNF770, ZNF771, ZNF774, ZNF776, ZNF777, ZNF778, ZNF780A, ZNF782, ZNF783, ZNF784, ZNF785, ZNF786, ZNF787, ZNF789, ZNF79, ZNF790, ZNF791, ZNF792, ZNF793, ZNF799, ZNF8, ZNF805, ZNF808, ZNF81, ZNF816, ZNF821, ZNF823, ZNF84, ZNF846, ZNF85, ZNF860, ZNF875, ZNF879, ZNF880, ZNF891, ZNF90, ZNF93, ZNF98, ZSCAN1, ZSCAN16, ZSCAN22, ZSCAN23, ZSCAN29, ZSCAN30, ZSCAN4, ZSCAN5A, ZSCAN5C, ZZZ3

Column: mmc4.xlsx-AllTF_cosmic_missense-Gene_symbol
Caption: factors presented 23,313 total missense variants in their DBDs (Figures 6C and 6D and **Tables S3**)  Table S3. Summary of all TFs_Cosmic_missense mutations, related to Figure 6
Genes (1072): AHR, AIRE, ALX1, ALX3, ALX4, ANHX, AR, ARGFX, ARID3A, ARID5A, ARID5B, ARNT, ARNT2, ARX, ASCL1, ASCL2, ATF1, ATF2, ATF3, ATF4, ATF5, ATF6, ATF6B, ATF7, ATOH1, ATOH7, BACH1, BACH2, BARHL1, BARHL2, BARX1, BARX2, BATF, BATF3, BBX, BCL11A, BCL11B, BCL6, BCL6B, BHLHA15, BHLHE22, BHLHE23, BHLHE40, BHLHE41, BMAL1, BPTF, BSX, CDC5L, CDX1, CDX2, CDX4, CEBPA, CEBPB, CEBPD, CEBPE, CEBPG, CEBPZ, CENPB, CIC, CLOCK, CPEB1, CREB1, CREB3, CREB3L1, CREB3L2, CREB3L4, CREB5, CREM, CRX, CTCF, CTCFL, CUX1, CUX2, CXXC1, CXXC5, DBP, DDIT3, DLX1, DLX2, DLX3, DLX4, DLX5, DLX6, DMBX1, DMRT1, DMRT2, DMRT3, DMRTA1, DMRTA2, DMRTC2, DNMT1, DPF1, DPRX, DRGX, DUXA, E2F1, E2F2, E2F3, E2F4, E2F5, E2F6, E2F7, E2F8, E4F1, EBF1, EBF2, EBF3, EGR1, EGR2, EGR3, EGR4, EHF, ELF1, ELF2, ELF3, ELF4, ELF5, ELK1, ELK3, ELK4, EMX1, EMX2, EN1, EN2, EOMES, EPAS1, ERF, ERG, ESR1, ESR2, ESRRA, ESRRB, ESRRG, ESX1, ETS1, ETS2, ETV1, ETV2, ETV3, ETV3L, ETV4, ETV5, ETV6, ETV7, EVX1, EVX2, FERD3L, FEV, FEZF1, FIGLA, FLI1, FOS, FOSB, FOSL1, FOSL2, FOXA1, FOXA2, FOXA3, FOXB1, FOXC1, FOXC2, FOXD1, FOXD2, FOXD3, FOXD4L4, FOXE1, FOXF1, FOXF2, FOXG1, FOXH1, FOXI1, FOXJ1, FOXJ2, FOXJ3, FOXK1, FOXL1, FOXL2, FOXM1, FOXN1, FOXN2, FOXN3, FOXN4, FOXO1, FOXO3, FOXO4, FOXO6, FOXP1, FOXP2, FOXP3, FOXQ1, FOXR1, FOXR2, GABPA, GATA1, GATA2, GATA3, GATA4, GATA5, GATA6, GBX1, GBX2, GCM1, GCM2, GFI1, GFI1B, GLI1, GLI2, GLI3, GLI4, GLIS1, GLIS2, GLIS3, GMEB1, GMEB2, GRHL1, GRHL2, GSC, GSC2, GSX1, GSX2, GTF2B, GTF2I, GTF2IRD1, GTF3A, GZF1, HAND1, HAND2, HBP1, HDX, HES1, HES2, HES5, HES6, HES7, HESX1, HEY1, HEY2, HIC1, HIC2, HIF1A, HINFP, HIVEP1, HIVEP2, HLF, HLX, HMBOX1, HMGA1, HMGA2, HMX1, HMX2, HMX3, HNF1A, HNF1B, HNF4A, HNF4G, HOMEZ, HOXA1, HOXA10, HOXA11, HOXA13, HOXA2, HOXA3, HOXA4, HOXA5, HOXA6, HOXA7, HOXA9, HOXB1, HOXB13, HOXB2, HOXB3, HOXB4, HOXB5, HOXB6, HOXB7, HOXB8, HOXB9, HOXC10, HOXC12, HOXC13, HOXC4, HOXC5, HOXC6, HOXC8, HOXC9, HOXD1, HOXD10, HOXD12, HOXD13, HOXD3, HOXD4, HOXD8, HOXD9, HSF1, HSF2, HSF4, HSF5, HSFY1, HSFY2, IKZF1, IKZF2, IKZF3, INSM1, IRF1, IRF2, IRF3, IRF4, IRF5, IRF6, IRF7, IRF8, IRF9, IRX1, IRX2, IRX3, IRX4, IRX5, ISL1, ISL2, ISX, JDP2, JUN, JUNB, JUND, KDM2B, KLF1, KLF10, KLF11, KLF12, KLF13, KLF14, KLF15, KLF16, KLF17, KLF2, KLF3, KLF4, KLF5, KLF6, KLF7, KLF8, KLF9, KMT2A, LBX1, LBX2, LCOR, LCORL, LEF1, LHX1, LHX2, LHX3, LHX4, LHX5, LHX6, LHX8, LHX9, LIN28B, LMX1A, LMX1B, LTF, MAF, MAFA, MAFB, MAFF, MAFG, MAFK, MAX, MAZ, MBD2, MECOM, MECP2, MEF2A, MEF2B, MEF2C, MEF2D, MEIS1, MEIS2, MEIS3, MEOX1, MEOX2, MESP1, MESP2, MGA, MITF, MIXL1, MLX, MLXIPL, MNT, MNX1, MSANTD3, MSC, MSGN1, MSX1, MSX2, MTF1, MTF2, MXI1, MYB, MYBL1, MYBL2, MYC, MYCN, MYF5, MYF6, MYNN, MYOD1, MYOG, MZF1, NANOG, NEUROD1, NEUROD2, NEUROG1, NEUROG2, NFAT5, NFATC1, NFATC2, NFATC3, NFATC4, NFE2, NFE2L1, NFE2L2, NFE2L3, NFIA, NFIB, NFIC, NFIL3, NFIX, NFKB1, NFKB2, NFYA, NFYB, NFYC, NHLH1, NHLH2, NKX1-1, NKX1-2, NKX2-1, NKX2-2, NKX2-3, NKX2-4, NKX2-5, NKX2-8, NKX3-1, NKX3-2, NKX6-1, NKX6-2, NKX6-3, NOBOX, NOTO, NPAS2, NR0B1, NR1D1, NR1D2, NR1H2, NR1H4, NR1I2, NR1I3, NR2C1, NR2C2, NR2E1, NR2E3, NR2F1, NR2F2, NR2F6, NR3C1, NR3C2, NR4A1, NR4A2, NR5A1, NR5A2, NR6A1, NRF1, NRL, OLIG1, OLIG2, OLIG3, ONECUT1, ONECUT2, ONECUT3, OSR1, OSR2, OTP, OTX1, OTX2, OVOL1, OVOL2, PATZ1, PAX1, PAX2, PAX3, PAX4, PAX5, PAX6, PAX7, PAX8, PAX9, PBX1, PBX2, PBX3, PBX4, PDX1, PGR, PHF1, PHOX2A, PHOX2B, PITX1, PITX2, PITX3, PKNOX1, PKNOX2, PLAG1, PLAGL1, PLAGL2, POU1F1, POU2AF1, POU2F1, POU2F2, POU2F3, POU3F1, POU3F2, POU3F3, POU3F4, POU4F1, POU4F2, POU4F3, POU5F1, POU5F1B, POU6F1, POU6F2, PPARA, PPARD, PPARG, PRDM1, PRDM12, PRDM14, PRDM15, PRDM4, PRDM6, PRDM9, PROP1, PROX1, PRRX1, PRRX2, PTF1A, PURA, RARA, RARB, RARG, RAX, RAX2, RBAK, RBPJ, REL, RELA, RELB, REST, RFX1, RFX2, RFX3, RFX4, RFX5, RFX7, RHOXF1, RHOXF2, RORA, RORB, RORC, RREB1, RUNX1, RUNX2, RUNX3, RXRA, RXRB, RXRG, SALL2, SATB1, SCRT1, SCRT2, SETDB1, SHOX, SHOX2, SIX1, SIX2, SIX3, SIX4, SIX5, SIX6, SKOR1, SKOR2, SMAD1, SMAD3, SMAD4, SMAD5, SMAD9, SNAI1, SNAI2, SNAI3, SOHLH2, SOX1, SOX10, SOX11, SOX12, SOX13, SOX14, SOX15, SOX17, SOX18, SOX2, SOX21, SOX3, SOX30, SOX4, SOX5, SOX6, SOX7, SOX8, SOX9, SP1, SP2, SP3, SP4, SP5, SP7, SP8, SP9, SPDEF, SPI1, SPIB, SPIC, SPZ1, SREBF1, SREBF2, SRF, SRY, STAT1, STAT2, STAT3, STAT4, STAT5A, STAT5B, STAT6, TAL1, TBP, TBR1, TBX1, TBX15, TBX18, TBX19, TBX2, TBX20, TBX21, TBX22, TBX3, TBX4, TBX5, TBX6, TBXT, TCF12, TCF21, TCF3, TCF4, TCF7, TCF7L1, TCF7L2, TCFL5, TEAD1, TEAD2, TEAD3, TEAD4, TEF, TET1, TFAP2A, TFAP2B, TFAP2C, TFAP2D, TFAP2E, TFAP4, TFCP2, TFCP2L1, TFDP1, TFE3, TFEB, TFEC, TGIF1, TGIF2, TGIF2LX, TGIF2LY, THAP1, THRA, THRB, TIGD1, TLX2, TLX3, TOPORS, TP53, TP63, TP73, TRPS1, TWIST1, TWIST2, UBP1, UNCX, USF1, USF2, VAX1, VAX2, VDR, VENTX, VEZF1, VSX1, VSX2, WT1, XBP1, XPA, YBX1, YY1, YY2, ZBED1, ZBTB1, ZBTB11, ZBTB12, ZBTB16, ZBTB2, ZBTB20, ZBTB22, ZBTB26, ZBTB3, ZBTB32, ZBTB33, ZBTB37, ZBTB4, ZBTB42, ZBTB43, ZBTB44, ZBTB45, ZBTB48, ZBTB49, ZBTB6, ZBTB7A, ZBTB7B, ZBTB7C, ZEB1, ZFHX2, ZFHX3, ZFP1, ZFP14, ZFP28, ZFP3, ZFP41, ZFP42, ZFP57, ZFP64, ZFP82, ZFP90, ZFP92, ZFX, ZHX1, ZIC1, ZIC2, ZIC3, ZIC4, ZIC5, ZIK1, ZIM2, ZIM3, ZKSCAN1, ZKSCAN2, ZKSCAN3, ZKSCAN5, ZNF10, ZNF100, ZNF101, ZNF114, ZNF12, ZNF121, ZNF124, ZNF132, ZNF133, ZNF134, ZNF135, ZNF136, ZNF140, ZNF141, ZNF143, ZNF146, ZNF148, ZNF154, ZNF157, ZNF16, ZNF169, ZNF17, ZNF174, ZNF175, ZNF177, ZNF18, ZNF180, ZNF181, ZNF182, ZNF184, ZNF189, ZNF19, ZNF197, ZNF2, ZNF200, ZNF202, ZNF205, ZNF211, ZNF212, ZNF213, ZNF214, ZNF217, ZNF219, ZNF22, ZNF222, ZNF223, ZNF224, ZNF225, ZNF23, ZNF232, ZNF235, ZNF236, ZNF248, ZNF25, ZNF250, ZNF257, ZNF26, ZNF260, ZNF263, ZNF264, ZNF266, ZNF267, ZNF273, ZNF274, ZNF276, ZNF28, ZNF280A, ZNF281, ZNF282, ZNF283, ZNF284, ZNF285, ZNF287, ZNF296, ZNF3, ZNF30, ZNF300, ZNF302, ZNF304, ZNF311, ZNF317, ZNF32, ZNF320, ZNF324, ZNF324B, ZNF329, ZNF331, ZNF333, ZNF334, ZNF337, ZNF33A, ZNF33B, ZNF34, ZNF341, ZNF343, ZNF345, ZNF35, ZNF350, ZNF354A, ZNF354B, ZNF354C, ZNF37A, ZNF382, ZNF383, ZNF384, ZNF385D, ZNF394, ZNF396, ZNF398, ZNF41, ZNF410, ZNF415, ZNF416, ZNF417, ZNF418, ZNF419, ZNF423, ZNF425, ZNF429, ZNF430, ZNF431, ZNF432, ZNF433, ZNF436, ZNF439, ZNF44, ZNF440, ZNF441, ZNF442, ZNF443, ZNF444, ZNF445, ZNF449, ZNF45, ZNF454, ZNF460, ZNF467, ZNF468, ZNF479, ZNF480, ZNF483, ZNF484, ZNF485, ZNF486, ZNF490, ZNF492, ZNF496, ZNF501, ZNF502, ZNF506, ZNF513, ZNF519, ZNF521, ZNF524, ZNF525, ZNF527, ZNF528, ZNF529, ZNF530, ZNF534, ZNF540, ZNF541, ZNF543, ZNF547, ZNF548, ZNF549, ZNF550, ZNF552, ZNF554, ZNF555, ZNF557, ZNF558, ZNF561, ZNF562, ZNF563, ZNF564, ZNF565, ZNF566, ZNF567, ZNF570, ZNF571, ZNF573, ZNF574, ZNF580, ZNF581, ZNF582, ZNF584, ZNF585A, ZNF586, ZNF587, ZNF589, ZNF594, ZNF595, ZNF596, ZNF597, ZNF605, ZNF610, ZNF611, ZNF613, ZNF614, ZNF615, ZNF616, ZNF619, ZNF620, ZNF621, ZNF626, ZNF627, ZNF628, ZNF641, ZNF649, ZNF653, ZNF655, ZNF658, ZNF660, ZNF662, ZNF667, ZNF669, ZNF671, ZNF674, ZNF675, ZNF677, ZNF680, ZNF681, ZNF682, ZNF684, ZNF69, ZNF692, ZNF695, ZNF7, ZNF701, ZNF704, ZNF705G, ZNF707, ZNF708, ZNF71, ZNF711, ZNF713, ZNF714, ZNF716, ZNF727, ZNF730, ZNF736, ZNF737, ZNF74, ZNF740, ZNF749, ZNF75A, ZNF75D, ZNF76, ZNF761, ZNF764, ZNF765, ZNF766, ZNF768, ZNF77, ZNF770, ZNF771, ZNF774, ZNF776, ZNF777, ZNF778, ZNF780A, ZNF782, ZNF783, ZNF784, ZNF785, ZNF786, ZNF787, ZNF789, ZNF79, ZNF790, ZNF791, ZNF792, ZNF793, ZNF799, ZNF8, ZNF805, ZNF808, ZNF81, ZNF816, ZNF821, ZNF823, ZNF84, ZNF846, ZNF85, ZNF860, ZNF875, ZNF879, ZNF880, ZNF891, ZNF90, ZNF93, ZNF98, ZSCAN1, ZSCAN16, ZSCAN22, ZSCAN23, ZSCAN29, ZSCAN30, ZSCAN4, ZSCAN5A, ZSCAN5C, ZZZ3

Column: mmc5.xlsx-DBD_missense_mutations-Gene_name; mmc5.xlsx-DBD_missense_mutations-Gene_symbol
Caption: total missense variants in their DBDs (Figures 6C and 6D and Tables S3 and **S4**)  Table S4. Summary of all TFs_DBD_Cosmic_missense Mutations, related to Figure 6
Genes (502): AHR, AIRE, ALX1, ALX4, AR, ARID3A, ARID5B, ARNT, ARNT2, ASCL1, ATF1, ATF2, ATF3, ATF4, ATF5, ATF6, ATOH1, BACH1, BACH2, BARX2, BATF, BATF3, BCL11A, BCL6, BHLHE40, BHLHE41, BMAL1, BPTF, CDC5L, CDX1, CDX2, CEBPA, CEBPB, CEBPD, CEBPE, CEBPG, CEBPZ, CLOCK, CREM, CRX, CTCF, CTCFL, CUX1, CXXC1, DBP, DDIT3, DLX2, DLX3, DLX5, DMRT1, DMRT2, DMRT3, DMRTA1, DMRTA2, DMRTC2, DNMT1, DUXA, E2F1, E2F2, E2F3, E2F4, E2F5, E2F6, E2F7, E4F1, EBF1, EBF2, EBF3, EGR2, EGR3, EGR4, EHF, ELF1, ELF2, ELF3, ELF5, ELK1, ELK3, ELK4, EMX1, EN1, EOMES, EPAS1, ERG, ESR1, ESR2, ESRRA, ESRRB, ESRRG, ETS1, ETS2, ETV4, ETV5, ETV7, EVX2, FEV, FLI1, FOS, FOSB, FOSL1, FOSL2, FOXA1, FOXA2, FOXA3, FOXC1, FOXC2, FOXD1, FOXD3, FOXD4L4, FOXF1, FOXF2, FOXG1, FOXH1, FOXI1, FOXJ1, FOXJ2, FOXJ3, FOXK1, FOXL1, FOXL2, FOXM1, FOXN1, FOXN2, FOXN4, FOXO1, FOXO3, FOXO4, FOXP1, FOXP2, FOXP3, FOXQ1, FOXR1, GABPA, GATA1, GATA2, GATA3, GATA4, GATA5, GATA6, GCM1, GCM2, GFI1, GFI1B, GLI1, GLI2, GLI3, GLIS3, GMEB1, GTF2B, GTF2I, GTF2IRD1, GZF1, HAND1, HBP1, HES1, HESX1, HEY2, HIC1, HIF1A, HINFP, HIVEP1, HIVEP2, HMGA1, HMGA2, HNF1A, HNF1B, HNF4A, HNF4G, HOXA1, HOXA13, HOXA2, HOXA3, HOXA4, HOXA5, HOXA7, HOXA9, HOXB1, HOXB13, HOXB6, HOXB7, HOXB8, HOXC6, HOXC8, HOXD10, HOXD13, HOXD4, HOXD9, HSF1, HSF2, IKZF1, IKZF2, INSM1, IRF1, IRF2, IRF3, IRF4, IRF5, IRF7, IRF8, IRF9, ISL1, JUN, JUNB, JUND, KDM2B, KLF1, KLF11, KLF12, KLF13, KLF15, KLF2, KLF3, KLF4, KLF5, KLF6, KLF8, LBX1, LEF1, LHX2, LHX3, LHX6, LTF, MAF, MAFA, MAFB, MAFF, MAFG, MAFK, MAX, MAZ, MBD2, MECOM, MECP2, MEF2A, MEF2C, MEF2D, MEIS1, MEIS2, MITF, MIXL1, MLXIPL, MSX1, MSX2, MTF1, MXI1, MYB, MYBL2, MYC, MYCN, MYF5, MYF6, MYOD1, MYOG, MZF1, NANOG, NEUROD1, NFAT5, NFATC1, NFATC2, NFATC3, NFATC4, NFE2, NFE2L1, NFE2L2, NFE2L3, NFIA, NFIB, NFIC, NFIL3, NFKB1, NFKB2, NFYA, NFYB, NFYC, NHLH1, NKX2-1, NKX2-2, NKX2-5, NKX2-8, NKX3-1, NKX3-2, NKX6-1, NKX6-2, NOBOX, NR0B1, NR1D1, NR1H2, NR1H4, NR1I2, NR1I3, NR2C1, NR2C2, NR2E1, NR2E3, NR2F1, NR2F2, NR2F6, NR3C1, NR3C2, NR4A1, NR4A2, NR5A1, NR5A2, NR6A1, NRF1, ONECUT1, ONECUT2, OTX1, OTX2, OVOL1, OVOL2, PATZ1, PAX1, PAX2, PAX3, PAX4, PAX5, PAX6, PAX8, PBX2, PBX3, PBX4, PDX1, PGR, PITX1, PITX2, PITX3, PKNOX1, PLAG1, PLAGL1, PLAGL2, POU1F1, POU2AF1, POU2F1, POU2F2, POU3F1, POU3F2, POU3F3, POU4F1, POU4F2, POU4F3, POU5F1, POU6F1, PPARA, PPARD, PPARG, PRDM1, PRDM12, PRDM15, PROP1, PRRX2, PTF1A, PURA, RARA, RARB, RARG, RBPJ, REL, RELA, RELB, REST, RFX1, RFX2, RFX3, RFX5, RORA, RORB, RORC, RREB1, RUNX1, RUNX2, RUNX3, RXRA, RXRB, RXRG, SALL2, SATB1, SETDB1, SHOX, SIX5, SMAD1, SMAD3, SMAD4, SMAD5, SMAD9, SNAI1, SNAI2, SOX10, SOX13, SOX15, SOX17, SOX18, SOX2, SOX4, SOX5, SOX6, SOX9, SP2, SP4, SPI1, SPIB, SPZ1, SREBF1, SREBF2, SRF, SRY, STAT1, STAT2, STAT3, STAT4, STAT5A, STAT5B, STAT6, TAL1, TBP, TBX15, TBX18, TBX2, TBX22, TBX3, TBX5, TBXT, TCF12, TCF3, TCF4, TCF7, TCF7L1, TCF7L2, TEAD1, TEAD2, TEAD3, TEAD4, TEF, TFAP2A, TFAP2B, TFAP2C, TFAP2D, TFAP4, TFCP2, TFCP2L1, TFDP1, TFE3, TFEB, TGIF1, THAP1, THRA, THRB, TLX2, TOPORS, TP53, TP63, TP73, TWIST1, UBP1, USF1, USF2, VDR, VENTX, VSX2, WT1, XBP1, YBX1, YY1, ZBTB11, ZBTB16, ZBTB33, ZBTB4, ZBTB6, ZBTB7A, ZBTB7B, ZBTB7C, ZEB1, ZFHX2, ZFHX3, ZFP42, ZFX, ZHX1, ZIC1, ZIC2, ZIC3, ZNF143, ZNF148, ZNF217, ZNF219, ZNF236, ZNF263, ZNF274, ZNF333, ZNF350, ZNF354C, ZNF384, ZNF423, ZNF425, ZNF521, ZNF541, ZNF581, ZNF589, ZNF615, ZNF628, ZNF658, ZNF740, ZNF761
